Paper: PMC8958388
Source: Rummagene, which extracts columns of genes from supplementary tables. Genes are given as human symbols even where the study used another organism, and not in the table's order.

Column: mmc1.docx-0-Supplemental_table_1_Primer_used_for_RT-qPCR_analyses
Caption: Supplemental Table 1
Genes (15): BMP2 BPGM FOS FOSB GEM IFIT2 IL6 JUN JUND RGCC RGS2 RPS13 RSAD2 SPRY2 TMEM158
